Paper: PMC7952560
Source: Rummagene, which extracts columns of genes from supplementary tables. Genes are given as human symbols even where the study used another organism, and not in the table's order.

Column: 41467_2021_21876_MOESM4_ESM.xlsx-2C-Unnamed_152; 41467_2021_21876_MOESM4_ESM.xlsx-2C-Unnamed_158
Genes (29): ACKR2 ARHGEF15 ATP5PF BAG6 C2 C3 C4A C5 C6 C6orf47 C7 CD80 CLIC1 DIO2 DIO3 F2 F3 F5 F7 F8 GPANK1 MAB21L3 MSH5 NDUFA2 PLEKHM1 PRB3 SEMA4D TWF1 UBA7
